Paper: PMC6305143
Source: Rummagene, which extracts columns of genes from supplementary tables. Genes are given as human symbols even where the study used another organism, and not in the table's order.

Column: oncotarget-09-36878.nxml--Group
Caption: metastatic events often occur within the first two years after initial diagnosis for SS [**1**]  Examples of the mutations in cancer-associated genes detected in synovial sarcomaSampleNumber of mutationsADAM17ARID1BCSMD1ATMCRLF2CSNK2A1DOT1LJAK1KDM5C
Genes (9): ARID1B CSNK2A1 ADAM17 JAK1 DOT1L CSMD1 ATM CRLF2 KDM5C
